Gene lists read by software from the paper's tables and supplementary files (Rummagene). Names were converted to human gene symbols, whatever the organism studied; row order is not kept.

Genes (18): ACSL3, AIM2, AOC1, CEMIP, DECR1, EMP1, FLRT2, HSPA5, KLF11, KLF2, MLYCD, OGT, PCBP1, PDIA4, PHGDH, SGK2, SUV39H1, WTAP
Column: 41420_2024_Article_2195.nxml-Table_1-Target

Genes (11): AIM2, AOC1, CX3CL1, EMP1, FLRT2, KLF2, MLYCD, NCOA4, OGT, PHGDH, STEAP3
Column: 41420_2024_Article_2195.nxml-Table_3-Target

Paper: PMC11464522
